Gene lists read by software from the paper's tables and supplementary files (Rummagene). Names were converted to human gene symbols, whatever the organism studied; row order is not kept.

Genes (14): ADH4, ANXA3, CELF6, COL6A3, CRP, CTSD, FABP4, FGA, FGG, GCK, KRT1, LDHA, NNMT, TNC
Column: JDR2017-3601708.nxml--Gene
Caption: levels differed by ≥2.0 or ≤0.5 times compared with the control were shown in **Table 2**  Differentially expressed proteins in T2DM macaques that were selected using a cutoff point of fold change ≥ 2 or ≤0.5ADH4GCKMPOCELF6ANXA3CTSDTNCCA1COL6A3KRT1FGAFGGLDHANNMTFABP4CRP

Genes (16): ADH4, ANXA3, CA1, CELF6, COL6A3, CRP, CTSD, FABP4, FGA, FGG, GCK, KRT1, LDHA, MPO, NNMT, TNC
Column: JDR2017-3601708.nxml--Gene_name

Genes (142): ABHD10, ACMSD, ACO2, ACSM3, ACSS2, ADH1C, ADH4, AK1, AKR1A1, ALDH2, AMACR, ANPEP, ANXA1, ANXA2, ANXA3, ANXA4, ANXA6, AOC1, ARF4, ASS1, ATP6V1A, BCO2, BGN, CA1, CA2, CAPNS1, CAT, CBR1, CCT4, CELF6, CFL1, CMAS, COL6A3, COMT, COPB1, CPT1A, CPT2, CRP, CTSD, CYP2J2, DCXR, DDX5, DHCR24, ECI1, EFHD2, EHHADH, EIF3F, EIF3M, EPRS1, ETF1, FABP4, FGA, FGB, FGG, FN1, GCK, GCLC, GLDC, GLYATL1, GNPDA1, GYS2, HAAO, HBA1, HNRNPDL, HNRNPUL1, HP, HPX, HSD17B10, HSD17B4, HSD17B6, HSPA1B, HSPB1, IDH3B, ILF2, IVD, KHK, KRT1, LCP1, LDHA, LRPPRC, LUM, MPO, MRPL28, MRPL49, MRPS31, MRPS35, MRPS5, MVP, NAA15, NME2, NNMT, NT5C2, OPLAH, P4HA1, PBLD, PCK1, PEDS1-UBE2V1, PGM3, PHGDH, PITPNB, PPA2, PPIB, PRDX6, PRELP, PSMA3, PSMC2, PSMD3, PTS, QNG1, RAB11B, RACK1, RAN, RBBP4, RDH16, RIDA, RPL4, RPL7, RPN2, RPS15A, RPS5, SERPINA3, SERPING1, SORD, SRI, STAT3, STT3B, TAGLN, TAGLN2, TGFBI, THBS1, TKFC, TMED9, TNC, TRIM28, TRMT10C, TTC36, UGP2, UMPS, WDR26, YARS1, YWHAB, YWHAH
Column: 3601708.f1.xlsx-S1-GeneName
Caption: Table S1: Profile of differentially expressed proteins  Click here for additional data file

Paper: PMC5748286
